Paper: PMC9559092
Source: Rummagene, which extracts columns of genes from supplementary tables. Genes are given as human symbols even where the study used another organism, and not in the table's order.

Column: main.nxml--Nearest_Gene
Caption: and 2 loci associated with corneal curvature. Additionally, we identified a new locus: MAFTRR (**Table 5**)  Loci and Lead SNPs Associated with Axial Length (31 Loci)BLINC02252∼GJD2ANKFN1∼NOGVIPR2WNT7BLRRC4CRASGRF1LYPLAL1-AS1∼ ZC3H11BPRSS56FAM184B∼DCAF16 ∼LCORLZNRF3BMP4∼CDKN3MAFTRRKCNQ5RDH5RBP3ZMAT4AXIN1LOC100505501∼CA8ELP6BMP2C4BPA∼CD55ZNF543LOC102724511∼ LOC154449RCBTB1IGF2-ASGSX2∼PDGFRAHMG20A∼ LOC101929457SNTB1CNNM2GLRA1MIR548AD∼ CRIM1-DT
Genes (18): AXIN1, BMP2, CNNM2, ELP6, GLRA1, KCNQ5, LRRC4C, PRSS56, RASGRF1, RBP3, RCBTB1, RDH5, SNTB1, VIPR2, WNT7B, ZMAT4, ZNF543, ZNRF3
